Paper: PMC6203148
Gene lists read by software from the paper's tables and supplementary files (Rummagene). Names were converted to human gene symbols, whatever the organism studied; row order is not kept.

Column: ijo-53-06-2458.nxml--Gene
Caption: the CD44low fractions, in both the SCC4 and SCC9 cell lines, are presented in **Table II**  List of the top 10 differentially expressed genes (fold change >2.0) in CD44high sorted cells in relation to CD44low in SCC4 and SCC9 cell linesSCC4 cellsACVR2ALRP6FZD1GLI3SMAD2BMPR1AACVR1CSP1FZD5STAT3SCC9 cellsNOTCH2FZD2FZD7SMAD3CREBBPEP300RBL2
Genes (9): CD44 IVL S100A9 SNAI1 BMI1 POU5F1 NANOG GAPDH PROM1
